Paper: PMC10321576
Source: Rummagene, which extracts columns of genes from supplementary tables. Genes are given as human symbols even where the study used another organism, and not in the table's order.

Column: SC-014-D2SC05944D-s004.xlsx-Sheet1-Gene_names
Genes (412): A2M AAAS ABCD3 ACACA ACIN1 ACTN4 ADAR ADSL AHCTF1 AKAP8 ALYREF APOA1 ATAD2 ATP5F1A ATP5F1B ATP5MG ATP5MK BAZ1B BCL11B BPTF BUB3 BZW2 C3 CAD CAPZB CASP14 CAT CBX5 CCT3 CCT4 CCT8 CDC5L CFL1 CHCHD3 CHERP CHTOP CISD2 CKAP5 CKB CLTC CLU CPSF1 CPSF2 CPSF3 CPSF4 CPSF6 CPSF7 CSTA CSTF2 CSTF3 CTSD DCD DDB1 DDOST DDX1 DDX17 DDX18 DDX21 DDX5 DHX15 DHX9 DKC1 DNAJA2 DNM2 DNTTIP2 DSC1 DSG1 DSP DYNC1H1 DYNC1LI1 EBNA1BP2 EEF2 EFTUD2 EIF3I EIF4A3 EIF6 ELAVL1 EMD EMG1 ENO1 ERH EXOSC10 FANCI FASN FBL FDFT1 FGA FGB FGG FIP1L1 FLNA FUBP1 FUBP3 FUS GAPDH GCN1 GGCT GLE1 GTPBP4 H1-10 H1-2 H1-5 H4C1 HACD3 HADHB HCFC1 HEATR1 HELLS HNRNPA0 HNRNPA2B1 HNRNPA3 HNRNPAB HNRNPC HNRNPD HNRNPDL HNRNPF HNRNPH1 HNRNPH2 HNRNPH3 HNRNPK HNRNPL HNRNPM HNRNPR HNRNPU HNRNPUL1 HP1BP3 HSD17B12 HSP90AA1 HSP90AB1 HSPA5 HSPA8 HSPA9 HSPD1 IDH1 IDH2 IFI16 ILF2 ILF3 IMMT JUP KHDRBS1 KHSRP KIF11 KIF4A KPNA2 KPNB1 KRR1 LBR LDHA LDHB LEMD2 LMNA LMNB1 LMNB2 LRPPRC LRRC59 MACROH2A1 MAD1L1 MATR3 MCM2 MCM3 MCM4 MCM5 MCM6 MCM7 MDC1 MKI67 MSI2 MTHFD1 MTREX MYBBP1A MYH10 MYH14 MYH9 MYL6 MYLIP MYO18A NAT10 NCOA5 NDC1 NIFK NKRF NOC2L NOL11 NOLC1 NONO NOP2 NOP56 NOP58 NPM1 NUCLEOLIN NUDT21 NUMA1 NUP107 NUP133 NUP153 NUP155 NUP160 NUP188 NUP205 NUP210 NUP214 NUP35 NUP37 NUP43 NUP50 NUP54 NUP58 NUP62 NUP85 NUP88 NUP93 NUP98 NXF1 PAICS PARP1 PCBP1 PDCD11 PDS5A PFN1 PHB1 PHB2 PHF2 PHF5A PHF8 PHGDH PHIP PKM PKP1 PNN POLDIP3 POLR2A POLR2B POLR2E PPIA PPP1CB PRDX1 PRDX2 PRKDC PRPF19 PRPF4 PRPF6 PRPF8 PTBP1 PWP2 RACK1 RAD21 RAE1 RALY RAN RANBP2 RANGAP1 RB1 RBM10 RBM12B RBM14 RBM17 RBM39 RBM8A RCC2 RFC1 RFC2 RFC3 RFC4 RIF1 RPL10A RPL11 RPL12 RPL13 RPL14 RPL18 RPL18A RPL22 RPL23 RPL23A RPL27A RPL28 RPL35A RPL4 RPL6 RPL7 RPL7A RPLP2 RPN1 RPN2 RPS12 RPS14 RPS15A RPS17 RPS18 RPS19 RPS2 RPS25 RPS28 RPS3 RPS3A RPS5 RPS6 RPS7 RPS8 RPS9 RPSA RRP1 RRP1B RRP9 RSL1D1 RTCB RTRAF RUVBL1 RUVBL2 SAFB SAP18 SARNP SART1 SEC13 SEC16A SEC22B SEC23A SEC24C SEC61B SERBP1 SERPINA1 SERPINB12 SF1 SF3A1 SF3A2 SF3A3 SF3B1 SF3B2 SF3B3 SFPQ SLC25A3 SLC25A5 SLTM SMARCA5 SMC1A SMC3 SMC4 SMPD4 SMU1 SND1 SNRNP200 SNRPA1 SNRPB2 SNRPC SNRPD2 SNW1 SPCS2 SPTAN1 SPTBN1 SRSF1 SRSF9 SSRP1 STAG2 STT3A SUB1 SUMO1 SUPT16H SUPT5H SUPT6H SYMPK SYNCRIP SYNE2 TARDBP TBL3 TCP1 TF TGM3 THRAP3 TIA1 TIAL1 TIMM13 TMEM209 TMPO TOP1 TOP2A TOP2B TOR1AIP1 TP53 TPR TPX2 TRA2A TRA2B TRIM28 TUBB TUFM TXN U2AF2 U2SURP UBA1 UNC45A UTP15 UTP4 VCP VDAC1 VDAC2 VIM VRK1 WDR33 WDR36 WDR43 XRCC5 XRCC6 XRN2 YLPM1 YTHDF1 YTHDF2 YTHDF3 YWHAE ZC3H11A ZC3HAV1 ZNF326
